Paper: PMC12803808
Gene lists read by software from the paper's tables and supplementary files (Rummagene). Names were converted to human gene symbols, whatever the organism studied; row order is not kept.

Column: mmc2.xlsx-4-Supplementary_Table_4_List_of_identified_proteins_in_UC_and_IAC_in_laboratory_1_and_laboratory_2
Genes (235): A1BG, A2M, ADGRG6, AFM, AGT, AHSG, ALB, AMBP, ANPEP, ANTXR1, ANTXR2, APCS, APMAP, APOA1, APOA2, APOA4, APOA5, APOB, APOC1, APOC2, APOC3, APOC4, APOD, APOE, APOF, APOH, APOL1, APOM, ATRN, BCHE, BPIFA1, BPIFB1, C1QA, C1QB, C1QC, C1R, C1RL, C1S, C1orf56, C2, C3, C3orf85, C4A, C4B, C4BPA, C4BPB, C5, C6, C6orf120, C7, C8A, C8B, C8G, C9, CA2, CA6, CAMP, CD14, CD248, CD44, CD5L, CD99, CDH5, CETP, CFB, CFH, CFHR2, CFHR3, CFHR5, CFI, CFP, CLEC3B, CLU, CNDP1, COL18A1, COL6A3, CP, CPB2, CPN1, CPN2, CRTAC1, CST3, CTSG, DCD, DPP4, ECM1, EFEMP1, F10, F11, F12, F13A1, F2, F5, F7, F9, FBLN1, FCGBP, FCN2, FCN3, FETUB, FGA, FGB, FGFBP2, FGG, FN1, GC, GLIPR2, GP5, GPLD1, GPX3, GRN, GSN, HABP2, HBA1, HBB, HGFAC, HLA-A, HLA-B, HP, HPR, HPSE, HPX, HRG, HRNR, HSPA5, HSPG2, HYAL1, IGF2, IGFALS, IGFBP3, IGFBP6, IGLL1, IGLL5, IHH, INHBC, ISLR, ITGA2, ITGB1, ITIH1, ITIH2, ITIH3, ITIH4, ITLN1, JCHAIN, KLKB1, KNG1, KRT1, KRT10, KRT13, KRT2, KRT5, KRT9, KRTAP19-8, KRTDAP, LBP, LCAT, LGALS3BP, LMAN2, LOC102724971, LPA, LRG1, LUM, LYZ, MADCAM1, MASP1, MASP2, MBL2, MMP9, MMRN2, MTMR3, MYH7, MYL1, NOTCH3, OAF, OGN, ORM1, ORM2, PCSK9, PCYOX1, PF4, PF4V1, PGLYRP2, PIGR, PIP, PLG, PLTP, PLXDC2, PON1, PON3, PPBP, PRDX2, PRG4, PROCR, PROS1, PROZ, PSAP, PZP, QSOX1, RBP4, S100A7, SAA1, SAA2, SAA4, SAMD9, SCGB3A1, SELENOP, SELL, SERPINA1, SERPINA10, SERPINA3, SERPINA4, SERPINA6, SERPINA7, SERPINC1, SERPIND1, SERPINF1, SERPINF2, SERPING1, SFTPB, SHBG, SOD3, SPARCL1, SPTB, SRGN, TF, TFPI, TGFBI, THBS1, TIMP3, TMEM212, TNNC2, TTR, VCAM1, VTN, VWF

Column: mmc2.xlsx-5-Supplementary_Table_5_List_of_identified_proteins_using_UC_and_IAC_isolation_methods_in_laboratory_1_and_laboratory_2_in_each_isolation_day
Genes (250): A1BG, A2M, ADAMTS13, ADGRG6, AFM, AGT, AHSG, ALB, AMBP, ANPEP, ANTXR1, ANTXR2, APCS, APMAP, APOA1, APOA2, APOA4, APOA5, APOB, APOC1, APOC2, APOC3, APOC4, APOD, APOE, APOF, APOH, APOL1, APOM, ATRN, BCHE, BPIFA1, BPIFB1, C1QA, C1QB, C1QC, C1R, C1RL, C1S, C1orf56, C2, C3, C3orf85, C4A, C4B, C4BPA, C4BPB, C5, C6, C6orf120, C7, C8A, C8B, C8G, C9, CA2, CA6, CAMP, CD14, CD248, CD44, CD5L, CD99, CDH5, CETP, CFB, CFH, CFHR2, CFHR3, CFHR5, CFI, CFP, CKM, CLEC3B, CLU, CNDP1, COL18A1, COL6A3, CP, CPB2, CPN1, CPN2, CRTAC1, CST3, CTSG, DCD, DMKN, DPP4, DSP, ECM1, EFEMP1, ENO3, F10, F11, F12, F13A1, F13B, F2, F5, F7, F9, FBLN1, FCGBP, FCN2, FCN3, FETUB, FGA, FGB, FGFBP2, FGG, FN1, GC, GLIPR2, GP5, GPLD1, GPX3, GRN, GSN, HABP2, HBA1, HBB, HGFAC, HLA-A, HLA-B, HP, HPR, HPSE, HPX, HRG, HRNR, HSPA5, HSPG2, HYAL1, IGF2, IGFALS, IGFBP3, IGFBP6, IGLL1, IGLL5, IHH, INHBC, ISLR, ITGA2, ITGB1, ITIH1, ITIH2, ITIH3, ITIH4, ITLN1, JCHAIN, KLKB1, KNG1, KRT1, KRT10, KRT13, KRT14, KRT19, KRT2, KRT5, KRT9, KRTAP19-8, KRTDAP, LBP, LCAT, LCP1, LGALS3BP, LMAN2, LOC102724971, LPA, LRG1, LUM, LYZ, MADCAM1, MASP1, MASP2, MBL2, MINPP1, MMP9, MMRN1, MMRN2, MTMR3, MYH7, MYL1, NOTCH3, OAF, OGN, ORM1, ORM2, PCSK9, PCYOX1, PF4, PF4V1, PGLYRP2, PIGR, PIP, PLG, PLTP, PLXDC2, PON1, PON3, PPBP, PRDX2, PRG4, PROC, PROCR, PROS1, PROZ, PSAP, PZP, QSOX1, RAB8A, RBP4, S100A7, SAA1, SAA2, SAA4, SAMD9, SCGB3A1, SELENOP, SELL, SERPINA1, SERPINA10, SERPINA3, SERPINA4, SERPINA5, SERPINA6, SERPINA7, SERPINC1, SERPIND1, SERPINF1, SERPINF2, SERPING1, SFTPB, SHBG, SOD3, SPARCL1, SPTB, SRGN, TF, TFPI, TGFBI, THBS1, TIMP2, TIMP3, TMEM212, TNNC2, TTR, VCAM1, VTN, VWF

Column: mmc2.xlsx-6-Unnamed_1
Genes (68): AGT, AHSG, ALB, AMBP, ANTXR1, ANTXR2, APMAP, APOA1, APOA2, APOA4, APOA5, APOB, APOC1, APOC2, APOC3, APOC4, APOD, APOE, APOF, APOH, APOL1, APOM, C1orf56, C3, C4A, C4B, C6orf120, CAMP, CD44, CD99, CLU, F2, FGA, FGFBP2, GC, GPLD1, HBA1, HBB, HP, HPR, ITIH4, KRT1, KRT10, KRTDAP, LCAT, LMAN2, LPA, MADCAM1, MMRN2, MTMR3, PCSK9, PCYOX1, PF4, PLTP, PON1, PON3, PPBP, RBP4, SAA1, SAA2, SAA4, SCGB3A1, SELL, SERPINA1, SERPINF2, SERPING1, TTR, VTN

Column: mmc2.xlsx-7-Unnamed_4
Genes (100): A1BG, AGT, AHSG, ALB, AMBP, ANTXR1, ANTXR2, APMAP, APOA1, APOA2, APOA4, APOA5, APOB, APOC1, APOC2, APOC3, APOC4, APOD, APOE, APOF, APOH, APOL1, APOM, BPIFA1, BPIFB1, C1QA, C1QB, C1R, C1S, C1orf56, C3, C3orf85, C4A, C4B, C6orf120, CAMP, CD248, CD44, CD99, CETP, CLU, COL18A1, F2, FGA, FGFBP2, GC, GPLD1, GSN, HBA1, HBB, HLA-A, HP, HPR, HPX, IGFALS, IGLL5, IHH, ITIH4, KNG1, KRT1, KRT10, KRT2, KRT9, KRTDAP, LBP, LCAT, LMAN2, LPA, MADCAM1, MMRN2, MTMR3, MYH7, PCSK9, PCYOX1, PF4, PLG, PLTP, PON1, PON3, PPBP, PSAP, RBP4, SAA1, SAA2, SAA4, SAMD9, SCGB3A1, SELL, SERPINA1, SERPINA3, SERPINC1, SERPIND1, SERPINF1, SERPINF2, SERPING1, TF, TFPI, TMEM212, TTR, VTN

Column: mmc2.xlsx-7-Unnamed_8
Genes (96): A1BG, AGT, AHSG, ALB, AMBP, ANTXR1, ANTXR2, APMAP, APOA1, APOA2, APOA4, APOA5, APOB, APOC1, APOC2, APOC3, APOC4, APOD, APOE, APOF, APOH, APOL1, APOM, BPIFA1, BPIFB1, C1orf56, C3, C3orf85, C4A, C4B, C6orf120, CAMP, CD248, CD44, CD99, CETP, CLU, COL18A1, CST3, F2, FGA, FGFBP2, GC, GPLD1, GSN, HBA1, HBB, HLA-A, HP, HPR, HPX, IGFALS, IGLL5, IHH, ITIH4, KNG1, KRT1, KRT10, KRT2, KRTDAP, LBP, LCAT, LMAN2, LPA, MADCAM1, MMRN2, MTMR3, PCSK9, PCYOX1, PF4, PLG, PLTP, PON1, PON3, PPBP, RBP4, SAA1, SAA2, SAA4, SAMD9, SCGB3A1, SELENOP, SELL, SERPINA1, SERPINA3, SERPINC1, SERPIND1, SERPINF1, SERPINF2, SERPING1, SFTPB, TF, TFPI, TMEM212, TTR, VTN

Column: mmc2.xlsx-7-Unnamed_12
Genes (98): A2M, AGT, AHSG, ALB, AMBP, ANTXR1, ANTXR2, APMAP, APOA1, APOA2, APOA4, APOA5, APOB, APOC1, APOC2, APOC3, APOC4, APOD, APOE, APOF, APOH, APOL1, APOM, BPIFA1, C1QA, C1QB, C1orf56, C3, C3orf85, C4A, C4B, C6orf120, CAMP, CD248, CD44, CD99, CLU, COL18A1, CST3, F13A1, F2, FGA, FGFBP2, FN1, GC, GPLD1, GSN, HBA1, HBB, HLA-A, HP, HPR, HPX, HRG, IGLL5, IHH, ITIH4, KNG1, KRT1, KRT10, KRT14, KRT9, KRTDAP, LCAT, LMAN2, LPA, MADCAM1, MMRN2, MTMR3, MYH7, MYL1, PCSK9, PCYOX1, PF4, PLTP, PON1, PON3, PPBP, PROCR, RBP4, SAA1, SAA2, SAA4, SAMD9, SCGB3A1, SELL, SERPINA1, SERPINA3, SERPIND1, SERPINF1, SERPINF2, SERPING1, SFTPB, SRGN, TF, TMEM212, TTR, VTN

Column: mmc2.xlsx-7-Unnamed_16
Genes (102): A2M, AGT, AHSG, ALB, AMBP, ANTXR1, ANTXR2, APMAP, APOA1, APOA2, APOA4, APOA5, APOB, APOC1, APOC2, APOC3, APOC4, APOD, APOE, APOF, APOH, APOL1, APOM, C1QA, C1QB, C1QC, C1R, C1S, C1orf56, C3, C3orf85, C4A, C4B, C6orf120, CAMP, CD248, CD44, CD5L, CD99, CLU, COL18A1, CST3, F13A1, F2, FCGBP, FGA, FGFBP2, FN1, GC, GPLD1, HBA1, HBB, HLA-A, HLA-B, HP, HPR, HPX, IGLL5, IHH, INHBC, ITIH1, ITIH4, KNG1, KRT1, KRT10, KRT2, KRTDAP, LCAT, LMAN2, LPA, MADCAM1, MMRN2, MTMR3, MYH7, MYL1, PCSK9, PCYOX1, PF4, PF4V1, PLTP, PON1, PON3, PPBP, PROCR, PSAP, RBP4, SAA1, SAA2, SAA4, SCGB3A1, SELL, SERPINA1, SERPINA3, SERPIND1, SERPINF1, SERPINF2, SERPING1, SFTPB, SRGN, TF, TTR, VTN

Column: mmc2.xlsx-7-Unnamed_20
Genes (86): AGT, AHSG, ALB, AMBP, ANTXR1, ANTXR2, APMAP, APOA1, APOA2, APOA4, APOA5, APOB, APOC1, APOC2, APOC3, APOC4, APOD, APOE, APOF, APOH, APOL1, APOM, BPIFA1, C1QA, C1QB, C1orf56, C3, C3orf85, C4A, C4B, C6orf120, CAMP, CD248, CD44, CD99, CLU, COL18A1, CST3, F13A1, F2, FGA, FGFBP2, GC, GPLD1, HBA1, HBB, HLA-B, HP, HPR, IHH, ITIH4, KRT1, KRT10, KRT2, KRTDAP, LCAT, LMAN2, LPA, MADCAM1, MMRN2, MTMR3, MYH7, MYL1, PCSK9, PCYOX1, PF4, PLTP, PON1, PON3, PPBP, PROCR, RBP4, SAA1, SAA2, SAA4, SAMD9, SCGB3A1, SELL, SERPINA1, SERPINF1, SERPINF2, SERPING1, SFTPB, SRGN, TTR, VTN

Column: mmc2.xlsx-7-Unnamed_24
Genes (194): A1BG, A2M, ADGRG6, AFM, AGT, AHSG, ALB, AMBP, ANPEP, ANTXR1, ANTXR2, APCS, APMAP, APOA1, APOA2, APOA4, APOA5, APOB, APOC1, APOC2, APOC3, APOC4, APOD, APOE, APOF, APOH, APOL1, APOM, BPIFB1, C1QA, C1QB, C1QC, C1R, C1RL, C1S, C1orf56, C3, C3orf85, C4A, C4B, C4BPA, C4BPB, C5, C6, C6orf120, C8A, C8B, C8G, C9, CA6, CAMP, CD14, CD248, CD44, CD5L, CD99, CETP, CFB, CFH, CFHR2, CFHR5, CFI, CLU, COL18A1, CP, CPB2, CPN2, CRTAC1, DCD, ECM1, EFEMP1, F10, F11, F12, F13A1, F2, F5, F7, F9, FBLN1, FCGBP, FCN2, FCN3, FGA, FGB, FGFBP2, FGG, FN1, GC, GLIPR2, GPLD1, GPX3, GRN, GSN, HABP2, HBA1, HBB, HGFAC, HLA-A, HLA-B, HP, HPR, HPX, HRG, HSPA5, IGF2, IGFALS, IGFBP3, IGFBP6, IGLL1, IGLL5, IHH, INHBC, ITGA2, ITGB1, ITIH1, ITIH2, ITIH3, ITIH4, ITLN1, JCHAIN, KLKB1, KNG1, KRT1, KRT10, KRT2, KRT9, KRTDAP, LBP, LCAT, LGALS3BP, LMAN2, LOC102724971, LPA, LUM, LYZ, MADCAM1, MASP1, MASP2, MBL2, MMP9, MMRN2, MTMR3, NOTCH3, OAF, ORM1, ORM2, PCSK9, PCYOX1, PF4, PF4V1, PGLYRP2, PIGR, PLG, PLTP, PON1, PON3, PPBP, PRG4, PROCR, PROS1, PSAP, RBP4, SAA1, SAA2, SAA4, SAMD9, SCGB3A1, SELENOP, SELL, SERPINA1, SERPINA10, SERPINA3, SERPINA4, SERPINA5, SERPINC1, SERPIND1, SERPINF2, SERPING1, SFTPB, SHBG, SOD3, SPARCL1, SPTB, SRGN, TF, TFPI, THBS1, TIMP3, TMEM212, TTR, VCAM1, VTN, VWF

Column: mmc2.xlsx-7-Unnamed_28
Genes (195): A1BG, A2M, ADGRG6, AFM, AGT, AHSG, ALB, AMBP, ANPEP, ANTXR1, ANTXR2, APCS, APMAP, APOA1, APOA2, APOA4, APOA5, APOB, APOC1, APOC2, APOC3, APOC4, APOD, APOE, APOF, APOH, APOL1, APOM, BPIFB1, C1QA, C1QB, C1QC, C1R, C1RL, C1S, C1orf56, C3, C3orf85, C4A, C4B, C4BPA, C4BPB, C5, C6, C6orf120, C7, C8A, C8B, C8G, C9, CA6, CAMP, CD14, CD248, CD44, CD5L, CD99, CETP, CFB, CFH, CFHR2, CFHR5, CFI, CLU, COL18A1, CP, CPB2, CPN2, CRTAC1, CTSG, DCD, ECM1, EFEMP1, F10, F11, F12, F13A1, F13B, F2, F5, F7, F9, FBLN1, FCGBP, FCN2, FCN3, FGA, FGB, FGFBP2, FGG, FN1, GC, GLIPR2, GPLD1, GPX3, GRN, GSN, HABP2, HBA1, HBB, HGFAC, HLA-A, HLA-B, HP, HPR, HPX, HRG, HSPA5, IGFALS, IGFBP3, IGFBP6, IGLL1, IGLL5, IHH, INHBC, ITGA2, ITGB1, ITIH1, ITIH2, ITIH3, ITIH4, ITLN1, JCHAIN, KLKB1, KNG1, KRT1, KRT10, KRTDAP, LBP, LCAT, LGALS3BP, LMAN2, LOC102724971, LPA, LUM, LYZ, MADCAM1, MASP1, MASP2, MBL2, MMP9, MMRN2, MTMR3, MYH7, MYL1, NOTCH3, OAF, ORM1, ORM2, PCSK9, PCYOX1, PF4, PF4V1, PGLYRP2, PIGR, PIP, PLG, PLTP, PON1, PON3, PPBP, PRG4, PROCR, PROS1, PSAP, RBP4, SAA1, SAA2, SAA4, SAMD9, SCGB3A1, SELENOP, SELL, SERPINA1, SERPINA10, SERPINA3, SERPINA4, SERPINA6, SERPINC1, SERPIND1, SERPINF2, SERPING1, SFTPB, SHBG, SOD3, SPARCL1, SRGN, TF, TFPI, THBS1, TMEM212, TTR, VCAM1, VTN, VWF

Column: mmc2.xlsx-7-Unnamed_32
Genes (191): A1BG, A2M, ADGRG6, AFM, AGT, AHSG, ALB, AMBP, ANPEP, ANTXR1, ANTXR2, APCS, APMAP, APOA1, APOA2, APOA4, APOA5, APOB, APOC1, APOC2, APOC3, APOC4, APOD, APOE, APOF, APOH, APOL1, APOM, BPIFB1, C1QA, C1QB, C1QC, C1R, C1RL, C1S, C1orf56, C3, C3orf85, C4A, C4B, C4BPA, C4BPB, C5, C6, C6orf120, C8A, C8B, C8G, C9, CA6, CAMP, CD248, CD44, CD5L, CD99, CETP, CFB, CFH, CFHR2, CFHR5, CFI, CLU, COL18A1, CP, CPB2, CPN2, CRTAC1, CTSG, DCD, ECM1, EFEMP1, F10, F11, F12, F13A1, F2, F5, F7, F9, FBLN1, FCGBP, FCN2, FCN3, FGA, FGB, FGFBP2, FGG, FN1, GC, GLIPR2, GPLD1, GPX3, GRN, GSN, HABP2, HBA1, HBB, HGFAC, HLA-A, HLA-B, HP, HPR, HPX, HRG, HSPA5, IGF2, IGFALS, IGFBP3, IGFBP6, IGLL1, IGLL5, IHH, INHBC, ITGB1, ITIH1, ITIH2, ITIH4, ITLN1, JCHAIN, KLKB1, KNG1, KRT1, KRT10, KRT2, KRTDAP, LBP, LCAT, LGALS3BP, LMAN2, LOC102724971, LPA, LUM, LYZ, MADCAM1, MASP1, MASP2, MBL2, MMP9, MMRN2, MTMR3, MYH7, MYL1, NOTCH3, OAF, ORM2, PCSK9, PCYOX1, PF4, PF4V1, PGLYRP2, PIGR, PIP, PLG, PLTP, PON1, PON3, PPBP, PRG4, PROCR, PROS1, PSAP, RBP4, SAA1, SAA2, SAA4, SAMD9, SCGB3A1, SELENOP, SELL, SERPINA1, SERPINA10, SERPINA3, SERPINA4, SERPINC1, SERPIND1, SERPINF2, SERPING1, SFTPB, SOD3, SPARCL1, SPTB, SRGN, TF, TFPI, THBS1, TIMP3, TMEM212, TTR, VCAM1, VTN, VWF

Column: mmc2.xlsx-7-Unnamed_36
Genes (177): A1BG, A2M, ADGRG6, AFM, AGT, AHSG, ALB, AMBP, ANTXR1, ANTXR2, APCS, APMAP, APOA1, APOA2, APOA4, APOA5, APOB, APOC1, APOC2, APOC3, APOC4, APOD, APOE, APOF, APOH, APOL1, APOM, C1QA, C1QB, C1QC, C1R, C1RL, C1S, C1orf56, C3, C3orf85, C4A, C4B, C4BPA, C4BPB, C5, C6, C6orf120, C7, C8A, C8B, C8G, C9, CA2, CA6, CAMP, CD44, CD5L, CD99, CETP, CFB, CFH, CFHR2, CFHR5, CFI, CFP, CLU, CP, CPB2, CPN2, CRTAC1, DCD, ECM1, EFEMP1, F10, F11, F13A1, F2, F5, F7, FBLN1, FCGBP, FCN2, FCN3, FGA, FGB, FGFBP2, FGG, FN1, GC, GLIPR2, GPLD1, GPX3, GRN, GSN, HABP2, HBA1, HBB, HGFAC, HLA-A, HLA-B, HP, HPR, HPSE, HPX, HRG, HSPA5, IGF2, IGFALS, IGFBP3, IGLL1, IGLL5, IHH, INHBC, ITGB1, ITIH1, ITIH2, ITIH4, ITLN1, JCHAIN, KLKB1, KNG1, KRT1, KRT10, KRT2, KRT9, KRTDAP, LBP, LCAT, LGALS3BP, LMAN2, LOC102724971, LPA, LYZ, MADCAM1, MASP1, MASP2, MMP9, MMRN2, MTMR3, MYL1, NOTCH3, OAF, ORM2, PCSK9, PCYOX1, PF4, PF4V1, PGLYRP2, PIGR, PLG, PLTP, PLXDC2, PON1, PON3, PPBP, PRG4, PROS1, PSAP, RBP4, SAA1, SAA2, SAA4, SAMD9, SCGB3A1, SELENOP, SELL, SERPINA1, SERPINA10, SERPINA3, SERPINA4, SERPINA6, SERPINC1, SERPIND1, SERPINF2, SERPING1, TF, THBS1, TMEM212, TTR, VTN, VWF

Column: mmc2.xlsx-7-Unnamed_40
Genes (190): A1BG, A2M, ADGRG6, AFM, AGT, AHSG, ALB, AMBP, ANTXR1, ANTXR2, APCS, APMAP, APOA1, APOA2, APOA4, APOA5, APOB, APOC1, APOC2, APOC3, APOC4, APOD, APOE, APOF, APOH, APOL1, APOM, C1QA, C1QB, C1QC, C1R, C1RL, C1S, C1orf56, C2, C3, C4A, C4B, C4BPA, C4BPB, C5, C6, C6orf120, C7, C8A, C8B, C8G, C9, CA6, CAMP, CD248, CD44, CD5L, CD99, CETP, CFB, CFH, CFHR2, CFHR5, CFI, CFP, CLU, CNDP1, COL18A1, CP, CPB2, CPN2, CRTAC1, DCD, ECM1, EFEMP1, F10, F11, F12, F13A1, F2, F5, F9, FBLN1, FCGBP, FCN3, FGA, FGB, FGFBP2, FGG, FN1, GC, GLIPR2, GPLD1, GPX3, GRN, GSN, HABP2, HBA1, HBB, HGFAC, HLA-A, HLA-B, HP, HPR, HPX, HRG, HSPA5, HYAL1, IGFALS, IGFBP3, IGLL1, IGLL5, IHH, INHBC, ISLR, ITGB1, ITIH1, ITIH2, ITIH3, ITIH4, ITLN1, JCHAIN, KLKB1, KNG1, KRT1, KRT10, KRT2, KRTAP19-8, KRTDAP, LBP, LCAT, LGALS3BP, LMAN2, LOC102724971, LPA, LRG1, LUM, LYZ, MADCAM1, MASP1, MASP2, MMP9, MMRN1, MMRN2, MTMR3, NOTCH3, OAF, ORM1, ORM2, PCSK9, PCYOX1, PF4, PF4V1, PGLYRP2, PIGR, PLG, PLTP, PLXDC2, PON1, PON3, PPBP, PRG4, PROS1, PROZ, PSAP, PZP, QSOX1, RBP4, SAA1, SAA2, SAA4, SAMD9, SCGB3A1, SELENOP, SELL, SERPINA1, SERPINA10, SERPINA3, SERPINA4, SERPINA6, SERPINC1, SERPIND1, SERPINF2, SERPING1, SFTPB, SPTB, TF, TFPI, THBS1, TMEM212, TTR, VCAM1, VTN, VWF

Column: mmc2.xlsx-7-Unnamed_44
Genes (183): A1BG, A2M, AFM, AGT, AHSG, ALB, AMBP, ANTXR1, ANTXR2, APCS, APMAP, APOA1, APOA2, APOA4, APOA5, APOB, APOC1, APOC2, APOC3, APOC4, APOD, APOE, APOF, APOH, APOL1, APOM, C1QA, C1QB, C1QC, C1R, C1RL, C1S, C1orf56, C2, C3, C3orf85, C4A, C4B, C4BPA, C4BPB, C5, C6, C6orf120, C7, C8A, C8B, C8G, C9, CA6, CAMP, CD14, CD44, CD5L, CD99, CETP, CFB, CFH, CFHR2, CFHR5, CFI, CFP, CLU, CNDP1, COL18A1, CP, CPB2, CPN1, CPN2, CRTAC1, ECM1, EFEMP1, F10, F11, F12, F13A1, F2, F5, F9, FBLN1, FCGBP, FCN3, FETUB, FGA, FGB, FGFBP2, FGG, FN1, GC, GPLD1, GPX3, GRN, GSN, HBA1, HBB, HGFAC, HLA-A, HLA-B, HP, HPR, HPX, HRG, HSPA5, IGF2, IGFALS, IGFBP3, IGLL1, IGLL5, INHBC, ISLR, ITGB1, ITIH1, ITIH2, ITIH3, ITIH4, ITLN1, JCHAIN, KLKB1, KNG1, KRT1, KRT10, KRT2, KRTAP19-8, KRTDAP, LBP, LCAT, LGALS3BP, LMAN2, LOC102724971, LPA, LRG1, LUM, LYZ, MADCAM1, MASP1, MASP2, MMP9, MMRN2, MTMR3, NOTCH3, ORM1, ORM2, PCSK9, PCYOX1, PF4, PF4V1, PGLYRP2, PLG, PLTP, PLXDC2, PON1, PON3, PPBP, PRG4, PROS1, PROZ, PZP, RBP4, SAA1, SAA2, SAA4, SAMD9, SCGB3A1, SELENOP, SELL, SERPINA1, SERPINA10, SERPINA3, SERPINA4, SERPINA6, SERPINA7, SERPINC1, SERPIND1, SERPINF1, SERPINF2, SERPING1, SHBG, TF, THBS1, TMEM212, TTR, VCAM1, VTN, VWF
